Paper: PMC10372637
Source: Rummagene, which extracts columns of genes from supplementary tables. Genes are given as human symbols even where the study used another organism, and not in the table's order.

Column: pnas.202219925.nxml-Table_1-Gene
Genes (10): MCM9 ANKRD31 MEI1 EXO1 DMC1 FKBP6 SEPTIN12 M1AP BRDT MSH4
